Gene lists read by software from the paper's tables and supplementary files (Rummagene). Names were converted to human gene symbols, whatever the organism studied; row order is not kept.

Genes (5): IL1B, IFNB1, CCL20, TNF, NFKBIA
Column: v1.xml-Table_1-Unnamed_0

Paper: PMC3766372
